Gene lists read by software from the paper's tables and supplementary files (Rummagene). Names were converted to human gene symbols, whatever the organism studied; row order is not kept.

Genes (18): ANPEP, CD14, CD19, CD34, CSF1R, CSF3R, FCGR1A, FCGR3B, FUT4, GZMB, KIR2DS1, KIT, KLRD1, MPO, NCAM1, PTGDR2, PTPRC, SPI1
Column: NIHMS2107277-supplement-1.pdf-15-Target

Genes (9): ANPEP, CD14, CD34, EOMES, FUT4, IL2RB, NCAM1, PTPRC, TBX21
Column: NIHMS2107277-supplement-1.pdf-16-pERK

Genes (104): AASS, ADD2, AIF1L, AP1M2, ARL2, ASNS, ASS1, BEX1, BNIP3, CBR1, CBS, CD24, CDH1, CKB, CLDN6, CNMD, CRABP1, CRABP2, CRIPTO, CRMP1, CSRP2, CYP2S1, DMKN, DNMT3B, DPPA4, DPYSL3, EPCAM, ESRP1, ETV4, FGFR4, GAL, GLDC, GPC4, H2AC12, H2AC14, H2AC21, H2BC10, H2BC13, H2BC17, H3C12, H3C13, H3C14, H3C15, H3C6, H4C11, H4C12, H4C13, H4C3, H4C4, H4C9, HSPA2, IGFBP2, KCNQ2, KIF1A, L1TD1, LIN28A, LSR, MAL2, MAP7, MFGE8, MGST1, MT1G, MT1X, MYCN, NANOG, NME4, NMU, NR6A1, PDZD4, PGM1, PHC1, PHGDH, PIMREG, PLAAT3, PODXL, POU5F1, PRODH, PTPRZ1, RARRES2, RBPMS2, RRAS2, SALL2, SALL4, SEMA6A, SEPHS1, SFRP2, SLC7A8, SOX2, SPINT2, STRBP, TENT5B, TERF1, THY1, TMEFF1, TNNT1, TRIM71, TUBB2A, TUBB2B, UTF1, VASH2, ZIC2, ZIC3, ZNF90, ZSCAN10
Column: NIHMS2107277-supplement-2.xlsx-CoGAPS_P15_top200genes_with_nam-Pluripotent1

Genes (173): ACAT2, ADGRL4, AFAP1L1, ALDH1A2, ALPK3, APLNR, ARHGAP28, ARHGEF15, BCL6B, BEX1, BEX3, BLOC1S1, BST2, CACHD1, CALCRL, CD24, CD34, CD40, CD93, CDC42EP1, CDH5, CLDN5, CNN3, COL15A1, COL3A1, CPNE2, CPXM1, CRHBP, CRIP2, CRMP1, DCHS1, DIPK1B, DIPK2B, DOCK6, DYSF, ECSCR, EDIL3, EGFL7, EMCN, ENG, EPB41L2, EPHB4, ERG, ESAM, F2RL2, FAT4, FBLN1, FGD5, FLI1, FLT1, FLT4, FSCN1, GAP43, GASK1B, GIMAP4, GJA4, GNG11, H2AC11, H2AC12, H2AC14, H2AC15, H2AC21, H2AC7, H2BC11, H2BC13, H2BC17, H3C1, H3C12, H3C13, H3C14, H3C15, H3C6, H4C11, H4C12, H4C13, H4C3, H4C4, H4C9, HAPLN1, HHEX, HLX, HMGA2, HMGCS1, HOPX, HOXA13, HPGD, HSPG2, ICAM2, ID3, IFI16, IGF2, IGFBP2, IGFBP3, IGFBP4, ITGA8, ITGA9, JAM3, JCAD, KDR, KIF26A, KIT, LDB2, LIMCH1, LIN28A, LMO2, LYL1, MARCKS, MARCKSL1, MDFI, MEF2C, MEX3B, MMRN2, MYCN, MYCT1, MYO1B, MYZAP, NENF, NES, NHERF2, NID1, NOS3, NRGN, NRP1, NRP2, NT5E, P2RY1, PALD1, PCDH12, PCDH17, PECAM1, PLEKHG1, PLVAP, PROCR, PRTG, PTK2, PTPRM, RAMP2, RASGRP3, RASIP1, RGL1, RGS5, RHOJ, S100A16, SCARF1, SEL1L3, SEMA6A, SH2D3C, SHANK3, SHE, SIPA1L2, SLC27A3, SOX17, SOX7, STAB1, TAL1, TCEAL9, TEK, TFPI, TFPI2, THSD1, THY1, TIE1, TIMP3, TJP1, TM4SF18, TP53I11, TUBB2B, TUBB6, VAMP5, VAV3, WWTR1, ZEB1, ZNF521
Column: NIHMS2107277-supplement-2.xlsx-CoGAPS_P15_top200genes_with_nam-CD34_Day6

Genes (106): ABLIM1, ACTA2, ACTG2, ADGRG6, AIF1, ANKRD1, ANXA1, ARHGDIB, ARMCX2, AZU1, BEX1, BGN, BMP6, CALCRL, CAV1, CCL2, CCN2, CD24, CD34, CD93, CDH5, CGNL1, CLDN5, CLEC14A, COL11A1, COL3A1, CORO1A, CPT1A, CRABP1, CRHBP, CRIP2, DLL4, ECSCR, EDN1, EFEMP1, EFNB2, EGFL7, EPAS1, ESAM, F2RL2, FHL1, FN1, FSTL1, GATA2, GJA4, GJA5, GNG11, H4C11, H4C12, H4C13, H4C9, HEY2, HHEX, HSPG2, ICAM2, IGF2, IGFBP2, IGFBP3, IGFBP7, IL33, INHBA, KDR, LCP1, LIMCH1, LSP1, LYZ, MCAM, MECOM, MMP9, MMRN1, MMRN2, MYCT1, NNAT, NPR3, PALMD, PCDH1, PECAM1, PLVAP, PRG2, PROCR, PRSS23, PTPRB, RAMP2, RNASE1, S100A9, SERPINE1, SLC16A1, SOX17, SPI1, SPP1, SRGN, STAB1, STEAP1, SULF1, SYNPO, TAGLN, TFPI, TFPI2, TGM2, THBS1, TIE1, TINAGL1, TM4SF1, TMEM100, WDR74, WWTR1
Column: NIHMS2107277-supplement-2.xlsx-CoGAPS_P15_top200genes_with_nam-CD45_Day14

Genes (197): A2M, ACSL1, ADAP2, AIF1, ALOX5, ALOX5AP, ANXA1, APBB1IP, ARHGAP25, ARHGAP30, ARHGAP4, ARHGAP45, ARHGAP9, ARHGDIB, ARRB2, ATG16L2, ATP8B4, B2M, BIN2, BLVRB, C19orf38, C1QA, C1QB, C1QC, C1orf162, CCDC88B, CCR1, CD14, CD163, CD300A, CD302, CD36, CD4, CD52, CD53, CD68, CD74, CEBPA, CEBPD, CHI3L1, CLC, CLEC5A, CLEC7A, COL3A1, CORO1A, CPVL, CSF1R, CSF2RA, CSF2RB, CSF3R, CST3, CTSB, CTSG, CTSS, CTSZ, CXCL1, CXCL8, CXCR4, CYBB, CYTH4, DAB2, DOCK2, DOCK8, EGFL7, ENG, EVI2A, EVI2B, F13A1, FCER1G, FCGR2A, FCGR3A, FCGRT, FCN1, FERMT3, FGL2, FGR, FLI1, FMNL1, FOS, FUCA1, FYB1, GATM, GMFG, GPR34, GPSM3, HCK, HCLS1, HK3, HLA-B, ICAM3, IFI30, IGF2, IKZF1, IL10RA, IL6R, INPP5D, IRF8, ITGA4, ITGAL, ITGAM, ITGB2, JAML, JUNB, KCTD12, LAPTM5, LCP1, LCP2, LGMN, LILRA5, LILRB2, LIPA, LMO2, LSP1, LST1, LYL1, LYVE1, LYZ, MAFB, MEGF9, MILR1, MNDA, MPEG1, MRC1, MS4A6A, MYO1F, MYO1G, NCF1, NCF2, NCF4, NCKAP1L, NFAM1, NPL, NRP1, NRROS, OSCAR, PARVG, PDK4, PLA2G7, PLBD1, PLCB2, PLEK, PLP2, PRAM1, PRG2, PRKCB, PSTPIP1, PTAFR, PTK2B, PTPN6, PTPRC, PTPRE, PYCARD, PYGL, RAB3IL1, RAC2, RASGRP4, RASSF2, RCSD1, RENBP, RETN, RNASE2, RNASE6, RNASET2, S100A4, S100A6, S100A8, S100A9, SAMHD1, SAMSN1, SASH3, SELENOP, SIGLEC9, SIRPA, SLA, SLC37A2, SLC40A1, SLCO2B1, SPI1, SPP1, SRGN, STAB1, SYK, TESC, THBS1, THEMIS2, TMC8, TNFAIP2, TNFRSF1B, TYMP, TYROBP, VAMP8, VAV1, VSIG4, VSIR, WAS, ZEB2, ZFP36
Column: NIHMS2107277-supplement-2.xlsx-CoGAPS_P15_top200genes_with_nam-CD45_Day21

Genes (170): ABI3, ACAP1, ADGRE5, ALOX5AP, AOAH, APOBEC3G, APOBR, ARAP2, ARHGAP25, ARHGAP30, ARHGAP45, ARHGAP9, ARHGDIB, ARRB2, ATP10A, ATP8B4, BCL2, BHLHE40, BIN2, BST2, CARD11, CCDC88B, CCL3, CCL4, CCL5, CCR1, CD244, CD247, CD300A, CD300C, CD38, CD3D, CD3E, CD48, CD52, CD53, CD69, CD7, CD96, CISH, COL3A1, CORO1A, CTSW, CYTH4, DEF6, DENND1C, DOCK10, DOCK2, DOCK8, EVI2B, FASLG, FCER1G, FCGR3A, FGD3, FGR, FMNL1, FUCA1, FYB1, GIMAP4, GIMAP6, GIMAP7, GMFG, GNLY, GOLGA8N, GOLGA8O, GOLGA8Q, GZMA, GZMB, GZMK, H2AC7, H4C12, HCLS1, HCST, HLA-A, HLA-B, HLA-C, HOPX, HSH2D, IKZF1, IL16, IL2RB, IL2RG, IL32, INPP5D, IRF1, IRF8, ITGAD, ITGAL, ITGAX, ITGB2, ITGB7, KIT, KLRB1, KLRC1, KLRC2, KLRC3, KLRC4, KLRK1, LAPTM5, LCK, LCP1, LCP2, LGALS1, LSP1, LTB, MATK, MMP25, MYO1F, MYO1G, NCAM1, NCF4, NCR1, NCR3, NKG7, NLRC3, PIK3CD, PIM1, PIM2, PLAAT4, PLCG2, PPP1R16B, PREX1, PRF1, PRKCH, PSD4, PSTPIP1, PTK2B, PTPN22, PTPN7, PTPRC, PTPRCAP, RAB37, RAC2, RASAL3, RASSF5, RCSD1, RGS1, RUNX3, S100A4, SAMD3, SAMSN1, SASH3, SELPLG, SEMA4D, SEPTIN1, SH2D2A, SLA, SLA2, SLAMF7, SLFN12L, SLFN13, SPN, SRGN, STAP1, STAT4, SYTL3, TARP, TBC1D10C, TC2N, TESC, TMC8, TNF, TNFSF10, TOX2, TRAF3IP3, TXK, TYROBP, WAS, WIPF1, ZNF683
Column: NIHMS2107277-supplement-2.xlsx-CoGAPS_P15_top200genes_with_nam-CD45_Day42

Genes (195): ACTA2, ACTG2, ADAMTS1, ADAMTS15, ADGRA2, AHNAK, ALDH1L2, AMIGO2, ANGPTL2, ANKRD1, ANXA1, ARSI, ASNS, ATP7B, AXL, BEX3, C1orf198, CALD1, CAV1, CAVIN3, CCDC3, CCN1, CCN2, CD248, CDH11, CGNL1, CHPF, CKAP4, CNN1, CNN3, CNTFR, COL11A1, COL14A1, COL15A1, COL16A1, COL18A1, COL1A1, COL1A2, COL3A1, COL4A1, COL4A2, COL5A1, COL5A2, COL6A1, COL6A2, COL6A3, COLEC12, COPZ2, CPZ, CRABP2, CREB3L1, CRISPLD2, CSGALNACT1, CSRP1, CSRP2, CTHRC1, CXCL12, CXCL14, DCN, DDR2, DLK1, DPP4, EGFL6, EHD2, EMILIN1, EPAS1, EPHA7, ERRFI1, FBLN1, FBLN5, FBN1, FBN2, FERMT2, FGFR2, FHL1, FLT1, FMOD, FN1, FREM1, FRZB, FSTL1, GATA6, GFPT2, GPC3, GPX8, H2AC7, H3C14, H3C15, HAND1, HAND2, HGF, HOXD10, HSPB6, IGDCC4, IGF2, IGFBP3, IGFBP7, IL6ST, ITGA1, JDP2, KCTD12, KRT18, KRT19, KRT8, LAMC1, LGALS1, LIMS2, LMOD1, LOX, LOXL2, LRP1, LTBP1, LUM, MAN1A1, MAP1B, MCAM, MDK, MEIS1, MEST, MFAP4, MME, MYH10, MYL9, MYOF, NES, NEXN, NIBAN1, NID1, NID2, NME4, NRP1, OLFML3, OSR1, PALLD, PARM1, PCDH18, PCOLCE, PDGFRA, PDGFRB, PDZRN3, PHGDH, PITX1, PITX2, PKDCC, PLOD2, PLTP, PMP22, PPIC, PPP1R14A, PRR16, PSAT1, PTN, PXDN, PYCR1, RCN1, RSPO2, S1PR3, SDC2, SDC3, SELENOM, SEMA5A, SERPINF1, SLC22A3, SLC40A1, SLC7A5, SMARCD3, SNAI2, SORBS3, SPARC, SPON1, SRPX, STRA6, TAGLN, TBX20, TBX4, TCEAL9, TCF21, TFPI, TGFB1I1, TGFBI, TGFBR3, TGM2, THBS1, TIMP3, TNNT2, TNS3, TPM1, TPM2, TUBB6, UCHL1, VCAN, VIM, WFDC1, ZEB2, ZNF469
Column: NIHMS2107277-supplement-2.xlsx-CoGAPS_P15_top200genes_with_nam-CD45-_Day14

Genes (178): ACKR3, ADAM33, ADAMTS15, ADAMTS9, AEBP1, AFP, AHNAK, AKR1B10, ANGPTL2, ANGPTL4, ANXA3, ANXA8, ANXA8L1, APLP1, APOA1, APOE, AQP1, ARSI, ATP7B, BNC1, BST2, CCDC183, CCDC80, CDH1, CEBPD, CHPF, CLIP4, CLMP, COBLL1, COL14A1, COL15A1, COL1A1, COL1A2, COL21A1, COL3A1, COL5A1, COL5A2, COL6A1, COL6A2, COL6A3, COL9A3, COMT, COX6B2, CPE, CPZ, CRABP2, CRB2, CREB3L1, CRISPLD2, CXCL14, DCN, DLK1, DPP4, DSG2, DSP, EGFL6, ENO2, EPAS1, ERVH48-1, ETFB, F11R, F3, FBLN1, FBXO2, FGFR2, FGFR3, FMOD, FN1, FRZB, FYB2, GALNT12, GAS7, GATA5, GATA6, GCNT1, GCNT2, GFPT2, GIPR, GJA1, GPC3, GPRC5C, HAND1, HAND2, HSPA2, HSPB6, HTRA3, IGF2, IGFBP3, IL6ST, INMT, ITGA6, KDR, KIAA1217, KRT19, KRT8, LAMA2, LAMA5, LAMB1, LGALS3BP, LIFR, LOX, LRP4, LRRC1, LRRC32, LRRN4, LUM, MAN1A1, MFAP4, MGP, MME, MMP15, MT2A, MVP, MXRA8, MYRF, NDRG2, NEO1, NHERF1, NPNT, PARD6B, PARM1, PDPN, PEG10, PITX1, PITX2, PKP2, PLAT, PLEK2, PLP2, PLPP3, PLTP, PODXL, POSTN, PTGDS, PTGES, PTGIS, PTK2B, PTPRF, RAC2, RBM47, RCN3, REC8, RELN, RHOU, RHPN2, RSPO3, SARAF, SDC4, SELENOM, SELENOP, SEMA3C, SEMA3E, SERINC5, SERPINB9, SERPINF1, SERPING1, SEZ6L2, SLC16A3, SLC22A17, SLC2A1, SLC34A2, SLC40A1, SLC7A7, SLIT2, SLIT3, SMTNL2, SPARC, SPON2, SPRR2F, SPTBN2, STMN2, TGFBI, TGFBR3, TM4SF1, TMEM98, TNNT1, TXNIP, VTN
Column: NIHMS2107277-supplement-2.xlsx-CoGAPS_P15_top200genes_with_nam-CD45-_Day21

Genes (114): ACTA2, ACTG2, ADAMTS5, AEBP1, AKAP12, ANTXR1, ARID5B, BASP1, BGN, C1R, C1S, C3, CCDC80, CCL2, CCN1, CCN2, CDH11, CDH2, CEBPD, CHRDL2, CLMP, COL11A1, COL15A1, COL16A1, COL1A1, COL1A2, COL3A1, COL5A1, COL5A2, COL6A3, COL8A1, CPA4, CRISPLD2, DCN, DHRS3, DLK1, DPYSL3, EFEMP1, FAP, FBLN1, FBN1, FGF7, FHL2, FMOD, FN1, FSTL1, GAS1, GASK1B, GATA6, GFPT2, HAND2, HLA-B, HLA-C, HTRA3, IER3, IGF2, IGFBP3, IGFBP5, IGFBP7, IL1R1, IL32, IL6ST, INHBA, ITGA11, KCNE4, LAMB1, LGALS1, LGALS3BP, LOX, LOXL2, LOXL4, LUM, MEST, MFAP2, MFGE8, MME, MXRA5, MXRA8, MYL9, NNMT, OSMR, PAPPA, PDGFRA, PDPN, PDZRN3, POSTN, PTK7, PTPRF, PTX3, RAI14, RCN3, RND3, RUNX1, SCG2, SELENOM, SEMA3C, SERPINE1, SERPINE2, SFRP1, SOD2, SPOCK1, SULF1, SULF2, TAGLN, TFPI2, TGFBI, THBS1, THBS2, TIMP1, TIMP3, TM4SF1, TNC, TYMP, WDR74
Column: NIHMS2107277-supplement-2.xlsx-CoGAPS_P15_top200genes_with_nam-CD45-_Day42

Genes (177): ACTB, ACTG1, ALDOA, ARF1, ARPC3, ATF4, ATP5IF1, BSG, BTF3, CALM2, CALR, CANX, CD63, CDC37, CFL1, COX4I1, COX7C, CSDE1, DDX17, DDX5, DYNLL1, EDF1, EEF1A1, EEF1B2, EEF1D, EEF1G, EEF2, EIF4A1, EIF4B, EIF4G2, EIF5A, ENO1, FAU, FLNA, FTH1, FTL, GAPDH, GDI2, GNAS, GPX4, GSTP1, H1-2, H1-4, H3-3A, HMGN1, HNRNPA1, HNRNPA2B1, HNRNPC, HNRNPH1, HNRNPK, HSP90AA1, HSP90AB1, HSP90B1, HSPA5, HSPA8, IFITM3, ITGB1, LDHB, MRFAP1, MT-ATP6, MT-ATP8, MT-CO1, MT-CO2, MT-CO3, MT-CYB, MT-ND1, MT-ND2, MT-ND3, MT-ND4, MT-ND4L, MT-ND5, MT-ND6, MYH9, MYL12A, MYL12B, MYL6, NACA, NONO, NPM1, NR4A2, NUCLEOLIN, P4HB, PABPC1, PCBP2, PFDN5, PFN1, PKM, PPIA, PPIB, PRKCSH, PSAP, PTMA, RACK1, RHOA, RPL10, RPL10A, RPL11, RPL12, RPL13, RPL13A, RPL15, RPL17, RPL18, RPL18A, RPL19, RPL21, RPL22, RPL23, RPL23A, RPL24, RPL26, RPL27, RPL29, RPL3, RPL30, RPL31, RPL34, RPL35, RPL36, RPL36A, RPL36AL, RPL38, RPL4, RPL41, RPL5, RPL6, RPL7, RPL7A, RPL8, RPL9, RPLP0, RPLP1, RPLP2, RPS10, RPS11, RPS12, RPS13, RPS15, RPS16, RPS17, RPS18, RPS19, RPS2, RPS20, RPS21, RPS23, RPS24, RPS25, RPS27, RPS27A, RPS3, RPS3A, RPS4X, RPS5, RPS6, RPS7, RPS8, RPS9, RPSA, SET, SFPQ, SOD1, SRP14, SRRM2, TMSB10, TMSB4X, TPI1, TPM4, TPT1, TRIR, TUBA1B, TUBB, UBB, UBC, YBX1, YWHAE, YWHAZ
Column: NIHMS2107277-supplement-2.xlsx-CoGAPS_P15_top200genes_with_nam-High_expression

Genes (138): A2M, ACOXL, ACTA2, ACTG2, ADAMTS10, ALDH1A3, ALOX5AP, ANKHD1-EIF4EBP3, ANKRD1, APOL4, ATP10A, BHLHE40, BIRC3, C1QA, C1QB, C1QC, CARD11, CCL1, CCL17, CCL5, CD14, CD247, CD34, CD3D, CD3E, CD3G, CD40LG, CFH, CHI3L2, CHKB, CPT1A, CTSW, CXCL10, CXCL9, CXCR3, CYBB, CYP1B1, DNMT3B, DPF3, EDN1, ERICH5, ERMP1, FCER1G, FOXC1, GAGE12B, GAGE12G, GATA3, GBP1, GCH1, GNLY, GOLGA8N, GOLGA8O, GOLGA8Q, GOLGA8R, GPNMB, GPR171, GPR34, GZMA, GZMB, H3C3, H4C6, HIC1, HLA-DPA1, HLA-DRA, HLA-DRB1, HOPX, HOXB3, HOXB6, HOXB8, HOXB9, HUS1B, IFI6, IGFBP7, IL18R1, IL2RB, IL2RG, IL32, IL4I1, IRF1, ISG15, ITGA1, ITGB7, JCHAIN, KCNK17, KIF26B, KIT, KLRB1, KLRC1, KLRC4, KLRF2, KRT81, LCP1, LGALS1, LTB, MMP9, MPO, MTLN, NCAM1, NFILZ, NKG7, PARP9, PIM1, PIM2, PLAAT4, PRF1, PRTN3, PSMB10, PSMB9, PTCH1, PTPN14, PTPRG, RAB27B, RAB4B, RAC2, RASAL3, RGS1, RNF125, RUNX3, SAMD3, SASH3, SERPINE1, SH2D2A, SLA2, SLFN5, SPINK2, SPP1, STAB1, STAP1, STAT4, STK17B, SULF1, SYT2, TAP1, TNFSF10, TYMP, UBASH3B, ZCCHC13, ZNF683
Column: NIHMS2107277-supplement-2.xlsx-CoGAPS_P15_top200genes_with_nam-CD45_Day21_C_1

Paper: PMC12450099
